Source: Rummagene, which extracts columns of genes from supplementary tables. Genes are given as human symbols even where the study used another organism, and not in the table's order.

Genes (10): CNR2 FAAH GABRA5 GPR55 HTR3A PPARG TRPA1 TRPM8 TRPV1 TRPV4
Column: pharmaceuticals-14-00964.nxml--Target
Caption: the highest number of other proteins associated with both pathological conditions (Figure 2 and **Table 2**)  Impact of specific molecular targets of CBDs on the protein–protein interaction network in the neuropathic component of OA. The vertex degree is the number of edges that are incident to the node, which represents the number of interactions for specific proteins in the whole protein–protein interaction network associated with the diseases. Pharmacodynamic details were obtained from the cited literaturePPARGCNR2GPR55TRPV1HTR3ATRPA1TRPV4GABRA5TRPM8FAAH

Paper: PMC8541018
